Paper: PMC7721725 (part 1 of 2)
Source: Rummagene, which extracts columns of genes from supplementary tables. Genes are given as human symbols even where the study used another organism, and not in the table's order.

Column: 42003_2020_1479_MOESM6_ESM.xlsx-Supplementary_Data_4-Unnamed_5
Caption: We used previously published data to select 10 α- and 10 β-cell-type associated2**4**  Supplementary Data 4
Genes (8): SIX2, SMAD9, TFCP2L1, BMP5, MNX1, SIX3, CDKN1C, MAFA

Column: 42003_2020_1479_MOESM10_ESM.xlsx-Supplementary_Data_8-Unnamed_14
Caption: α-like, β-like and intermediate. The comparison revealed 6364 unique differentially methylated sites (Supplementary Data 6–**8**)  Supplementary Data 8
Genes (948): FER, THBS3, TBCD, DROSHA, GTF3C1, MPL, KAT7, RFX4, FASTKD2, AEN, ZBED3, BFSP2, SHROOM3, SYNGAP1, FBXL13, FAM20C, KRT9, RBFOX1, BTBD3, SLFN12, DEGS2, EFNA1, SNCAIP, ARHGAP15, TMEM132C, ADGRE3, MAP3K5, SPDEF, FLCN, CD40, PRDM16, PTPRN2, TDRD10, CNTNAP5, RGS12, LPAR1, ITPRID1, TAGLN2, TOLLIP, KCNC2, POM121L12, SLC4A1, CAMKMT, IKZF1, BANF2, RXRA, SLC45A3, TFCP2L1, HS3ST3A1, CDH22, MGAT4A, OR4F6, ARHGEF3, ANKS1B, SGK2, KCTD16, FOXP4, TESK1, FHIP1A, CD93, SMARCD3, KIRREL3, DIABLO, ATF7IP, INPP5A, DND1, PKNOX2, PLA2G2C, SH3BP4, NTNG2, CACNB2, SERPINA1, PI16, SOX9, KCNG3, MDGA2, RUNX1, AFMID, ZNF3, KRT7, KALRN, JAK1, SMYD3, DMTN, APOA1, KRT34, SMOC1, GBP5, RYR2, RNASE4, OBSCN, BLK, RAB40C, CALHM4, RAB17, PRIM2, KRT4, FFAR2, IER3, BEST3, GLUL, ROBO1, RAB20, PUS3, FLNB, ITIH5, CA5A, DPYSL3, FBXL4, ARHGEF10L, TRAPPC12, SHQ1, XYLT1, MTMR11, RFX3, CMSS1, ATP8A2, SYNDIG1L, PRDM6, NALCN, ASTN2, NBEAL2, DOCK2, NRG1, OPCML, GCLC, EBF3, SMIM14, TES, OLFM2, PHLDA1, WDR25, ERRFI1, MYL1, LENG8, GLS, TMEM196, LAMA4, ST8SIA2, LEF1, ABLIM2, GAS2, SIGLEC14, TSNARE1, TCF15, FAT1, RAB3B, SERPIND1, HDAC4, MTCL2, NEDD9, APBB2, GGT1, NUAK1, CHD7, PRR7, LOXL2, ROR1, ZFAND3, FRZB, ANXA4, KIF24, MTOR, CRYBA2, SURF4, CD96, LRRFIP1, RAPGEF5, HIKESHI, CTCF, LLGL2, ZNF875, ARRB1, WNT5A, MSX2, RNF130, NDOR1, PSMB1, TANC2, HNRNPM, SRMS, DRC3, TACC2, SNED1, RASSF8, NEK8, KIAA0930, FAM131A, POU6F2, PPP1R15A, METTL24, BCL9L, SLC17A2, PAX8, P2RX2, MSANTD1, STARD3, DCAF6, TBC1D14, NEURL1B, INS-IGF2, TENM4, APOB, KCNMA1, BFSP1, NGFR, ADCYAP1, CARD11, GLP1R, CASR, WWOX, NR3C1, P2RX3, GAD2, CRACR2B, NFIA, SPRED2, SPIN1, SLIT3, PEAK1, CPLX2, OR4C15, AQP10, AGBL4, MRGPRE, SOCS2, ASS1, DUSP16, PRDM1, OPN5, COL6A5, DIS3L2, RESF1, EIPR1, TFF1, NXN, SIL1, TCF4, USH1C, PTPRZ1, NPY, FMN1, OR4D2, TYRP1, GJA3, CHLSN, TRPM5, NFE2, FAM13A, HCAR1, GRP, SLC25A47, FHDC1, LTBP4, ZDHHC2, CHST10, MYT1L, SLC39A11, NRG2, NDUFC2, CPM, CTNNA2, GDNF, TMEM212, AGFG2, CDHR2, TLDC2, TSPAN9, SERPINB7, C11orf52, GNA12, MAGI1, HPX, NDST1, TTLL10, BCAT2, SPAG9, PRKCH, PAK1, ARMC2, NCOR2, LMX1B, IGLON5, PSIP1, TRPM1, GSG1L, NET1, STK4, TAF4, TMEM150C, MTA1, DTX1, HECW1, GRIN1, EPS15, TRAF7, MAP2K4, CDKN1A, IRX2, FKBP8, TBR1, CUX2, SNX29, IL18BP, GPX4, FGFR2, RAB3C, SDK1, SYTL3, KANK2, PLPP4, TSPEAR, KCNQ4, IQSEC1, LDLRAD3, FLT1, TOX, DLG2, RAPGEFL1, PKM, WDR37, LRFN1, MEGF6, UCHL5, CTNND2, RNF135, ADARB2, BTBD19, MRGPRG, KIAA0040, CUL9, VPREB1, SLIT1, SF3A2, GLT8D2, GNAS, MTHFD1L, ADAMTS17, UBE3C, VGLL4, MED15, CPA2, ORC5, PRKN, GIT1, LPP, BMPER, COL8A1, ZNF608, AGAP1, FRMD6, SEMA3D, PLXNB1, PDE2A, HOGA1, FAM110B, ZFYVE26, MYO10, DLGAP5, ARHGEF1, ATF3, EPS8, ACACA, LSM7, RIMS2, CACNB1, TRHDE, FRAS1, SACM1L, DUOXA2, AFTPH, C9orf43, SCRN1, IGSF9B, FAM204A, RUVBL1, LMCD1, RELL1, CALB2, ABCB1, ACER3, MUC13, KDM4B, PHACTR2, ENTPD4, VTI1A, SLCO2B1, GASK1B, CDK3, KCNQ1, GLCCI1, NPHP4, MB, BHMT, LARGE2, NSUN7, GPR158, ITPK1, LRCH1, LCP2, KLHL29, SLC6A9, PLAG1, RRP15, NFIX, CPEB3, PCDH7, EDN2, ANKRD40CL, ATP2B4, HRCT1, TNFAIP8, SCD5, EPHA8, F2, SPIRE2, CUX1, PLXNA4, SEC14L1, NCOA7, SUSD2, KBTBD12, KLF14, AFF3, HADH, INS, TMEM176B, ZMAT5, SLC7A14, ADCY5, ZMAT4, KRTAP6-3, STAR, LEPROTL1, SIRPB2, SPOCK1, SGPP2, SLC13A4, ZDHHC21, MFHAS1, EDIL3, BTNL8, RND1, WASHC4, GALNT14, ADCY9, ALPG, SERPINA10, KRTAP19-4, GDF9, NRDC, APOBEC2, GRID2, FGF19, DHRS7C, CCDC69, RASAL1, LY86, PTPRE, CCL15, ANTXR1, PAX7, ENC1, FXYD2, KSR1, ABR, SOBP, COL28A1, ZNF703, IGF2BP3, CCL1, DDB2, ENTPD3, STK24, FNDC3B, PDCD1LG2, RBP3, ID2, FGF8, SBNO2, TP53INP2, ITGB5, SECTM1, SLC24A4, KCTD11, EBF1, PLCXD3, ZER1, CHST8, MEDAG, AGAP3, SLC14A2, ACTN1, CCDC167, RDH10, ACSF3, FLYWCH2, DNAH10, DHCR24, PGAP2, GFOD2, CNR2, MGLL, DCHS2, MSRB3, GAP43, NFASC, KCTD1, TNS3, KCNC4, OGFOD3, ELAPOR2, DLGAP2, TFEB, ZFR2, NAA11, IGF1R, FOXN3, MCM7, MARCKSL1, SYT6, OR5AU1, METTL16, CXCL12, RASSF4, OLFM4, MTMR7, PLEKHG3, SLCO3A1, RGS7, GRAMD1B, PARD3, TUBGCP6, TMOD3, GJB6, MDFIC, APOL3, C1orf21, PGCKA1, STAG1, AHSG, EPHB1, FFAR1, COPZ1, PLAC8, DEAF1, PLEC, PTPRG, ZBTB46, HNF4A, PIGS, FAM193B, SRRM4, KIF5C, RXRG, RHOC, P3H2, ADAMTS5, ZEB2, ARSG, CPEB1, LBP, COL1A2, HCN1, NRG3, ASIC2, CHST9, ZBTB40, GLI2, AFAP1, TRPV4, TSHZ3, IL20RA, TGFBR3, PPM1H, FBN2, ALLC, B4GALT3, TBC1D19, CCDC85C, ELAVL4, GALNT9, PRMT2IP, AJUBA, SYNE2, SPON2, HGD, HMGCS2, TICAM1, AOAH, GPR68, C2CD4B, BLCAP, PLXNC1, SLBP, ABRACL, RUSC1, SGCD, OC90, EFCAB12, C14orf180, STAB2, SLC30A8, QTMAN, CADM1, DLG5, UROS, FEV, TRPM3, FAM174B, LGI1, ARHGAP12, CLNK, RPTOR, CLN8, ITPR2, NAV2, ARID5B, PIK3R1, RASGRF2, ENTPD2, PLAGL2, MPRIP, GBF1, SPEG, ATP11A, RGR, GRXCR1, KRTAP13-4, AKAP8L, HHATL, FBXO17, GABRR3, ELL, SORBS2, SLAMF8, SLC24A2, SLC1A2, PTGS2, ATP6V1B1, PRKCA, RGS1, UTRN, DHRS3, SAMD3, SARM1, RUNX2, FOXK2, TBC1D22A, CNIH3, GATA6, KRT80, MGMT, ZC3H3, HDAC9, CACNA2D1, TSPAN18, EDARADD, ZNF362, UNC5D, SND1, ERAP1, PRELID3B, KDM6B, MSH3, CGN, RDH5, CACNA1I, AJAP1, TBC1D16, IKZF4, FAAP20, SPON1, KLHL33, WSCD2, PDE4D, BMPR1A, TGFBI, PHF12, GLT1D1, ATP5F1E, MAP3K3, FMO2, HMGA2, ADAM19, AICDA, ANKRD13A, VAV2, ATXN1, ZNF445, DLK1, TMEM174, MYH13, SERPINI2, TXNDC15, ANK2, CCSER1, INSYN2B, C1QTNF8, ANKRD6, CADPS2, CDH20, FAXDC2, MORC1, LMAN1L, RAI1, LDLRAD4, CELF2, PDX1, TREM1, TRERF1, ATXN7L1, SEMA6A, CSF1R, PPP2R1B, FAM13C, PDE6H, COLEC11, PDE8B, ZNF34, UCP3, CRHBP, HHAT, GPER1, SQOR, GFRA1, TMEM184B, WWP2, SMAD3, SLC5A10, ABCB5, ABTB3, STEAP3, CEACAM1, COL5A1, KCNH2, TIMD4, NUDT4, FBXL19, ANO2, ABLIM1, PAX6, HSD17B2, BBOX1, HIGD1A, VWA5A, TRIM2, PLCB1, UBE2E2, TH, CTDSPL, PLPPR1, CNTN1, PRODH2, SPOPL, MTG1, B4GALT5, IFNA14, CYP2U1, PARVG, GALNT17, CEP104, MFAP5, MACC1, PMFBP1, PLCH2, VAT1L, TMEM108, KRTAP20-1, MYO1D, LCP1, TCERG1L, WFDC6, TAFA2, GK2, PLS1, CNPY1, NTRK3, MYO18A, VPS13D, NHERF2, P2RY1, F10, CARS2, SIM1, IRX1, MYOCD, HSPB6, KCNB1, LMO1, TEX101, PCMT1, CSF2, MCPH1, TTLL8, SINHCAF, ATP10B, PRKAR1B, LSMEM1, SLC8A2, RGS16, PFKFB2, VASH1, ADAM12, BNIP3, TNS1, ARSB, KCNQ2, PLXDC1, SORCS2, MED13L, TMEM217, BAIAP2L2, EFNA5, CCDC178, FADS1, HMBOX1, ARHGEF16, SLC38A10, PCDH12, TMEM139, ITGAE, BSN, SEMA5B, SLC44A4, DMRT3, PRKCE, URI1, SNN, SLC41A1, AK5, SLCO1A2, AGT, ARHGEF28, RAB11FIP1, VASN, MLPH, ARHGEF7, SAMD11, SFSWAP, C7orf33, TCF12, SLC17A6, PAK2, ASPDH, DLC1, MNX1, SETMAR, HOXB3, ZFHX3, TERT, NTM, RECQL5, DSTN, TXNRD3, CCDC8, COL11A2, TM4SF5, KIF19, FBXL18, CSMD1, LRRC4B, BTBD9, ABCC3, ASB2, CHL1, LMNTD1, FAM53B, RNF213, TRIO, CSNK2A1, PRICKLE2, CAMK2A, CECR2, FAM181A, GAL3ST4, ISM2, FGF1, ADAMTS2, ACVR1B, EGFLAM, ZDHHC7, PLAU, DOK4, ATL3, CLASRP, SPMIP7, INPP5D, GABRG3, WNK2, MRPS9, NPTX2, IL17REL, ZBTB44, GC, SYT17, POU2AF3, CLSTN2, PLA2G6, CRIM1, PPM1E, CABLES1, TBC1D1, MED24, ICA1, FXN, PAH, MAD1L1, TMEM132D, GSE1, CAPN13, CREB5, USF3, SH2B3, RPH3A, PSMD9, MAEA, NTN1, CDH11, VAV3, BCL11A, SERPINE1, SLC15A1, PI4KB, DPPA4, PTK2B, DIP2C, OAS2, GRK5, PPP1R9A, RBFOX3, CTBP2, DAPL1, NEUROG1, PCED1B, GRM8, GRAP2, ADSS1, LAMA5, SEMA5A, DDO, PC, AUTS2, BAG3, PIP5K1C, ZNF236, CCL7, AGTPBP1

Column: 42003_2020_Article_1479.nxml--Alpha
Caption: We used previously published data to select 10 α- and 10 β-cell-type associated**2**  Specific cell-type TF checkpointsMAFAPDX1SMAD9CDKN1CTFCP2L1SIX3SIX2MNX1BMP5
Genes (7): IRX2, PGR, MAFB, RFX6, FEV, LDB2, PTGER3

Column: 42003_2020_Article_1479.nxml--Beta
Caption: We used previously published data to select 10 α- and 10 β-cell-type associated**2**  Specific cell-type TF checkpointsMAFAPDX1SMAD9CDKN1CTFCP2L1SIX3SIX2MNX1BMP5
Genes (9): SIX2, MAFA, PDX1, SIX3, MNX1, TFCP2L1, CDKN1C, BMP5, SMAD9

Column: 42003_2020_1479_MOESM8_ESM.xlsx-Supplementary_Data_6-Unnamed_14
Caption: have compared the three cell-type specific clusters, α-like, β-like and intermediate. The comparison revealed **6**  Supplementary Data 6
Genes (1123): PTPRN2, DMTN, CD93, SOX5, STAMBPL1, SLC25A46, NCK2, CTNND2, KCNJ3, GNAS, PPM1E, SCGB2A2, CFAP90, SYNE2, GASK1B, SF3A2, AIF1, STK4, AEN, DCAF6, PTGS2, PKM, NFASC, TBC1D24, MTOR, CTNNAL1, SLC39A11, LIMCH1, TLDC2, OR51S1, TYRO3, USF3, CARMIL1, FAXC, LCP1, BFSP2, SNTG2, EPS8, ARHGAP21, LY6K, MUSK, CMSS1, COBL, TSHZ3, BLOC1S6, KRT80, ANKS1B, PSCA, OLFM2, ADH1C, ST3GAL1, CDH13, SORCS2, RXRG, LIME1, SERPINA10, NUDT6, PYY, SLC5A10, LAMA4, SLC16A8, NEURL3, PDZD2, CALHM4, EML5, DUOXA2, ZNF34, STK32B, SLC12A7, TFEB, MED9, PAX5, FOXK1, DNAJB6, HIKESHI, CALY, LGI1, GNG2, RASSF9, SLC25A33, STK10, CDH11, CLASRP, TRAF7, ITPK1, FAXDC2, METTL24, CYBA, PSIP1, RAB18, LDLRAD4, WDR25, CHN1, VPS13D, SQOR, SERPINB1, TXNDC15, MAFA, EML4, FRAT2, HRH2, BTBD3, CACNA1C, TSPAN2, PALM2AKAP2, SLC25A29, BEST3, TBX19, FLCN, IER5, C21orf91, ABLIM2, BSN, MAGI1, NR3C2, PDGFB, MCF2L2, MTMR7, TCF12, PLXNA2, KLC1, DIP2C, GC, GLT8D2, ISCA1, GLP1R, IL7, INS, ARRDC1, ELAPOR2, SLC39A14, AKT2, DIABLO, PDE2A, TUSC3, CGN, ELL, CRHBP, LY6H, LRRC4B, PLEKHA5, TLR5, PGM2, SLC44A4, MTCL2, TSPAN14, RIC1, PPM1H, LMO2, NRDC, ANKRD10, SGMS1, MEST, CCNI, ARB2A, VDR, PEAR1, TENM4, TPM3, PHACTR2, CACNA2D1, BIK, PTDSS1, GPRIN3, PHRF1, FMN2, IGFBPL1, USP53, MAP2K6, VAC14, AFF3, RNF135, HIVEP3, ADGRD1, CNTN1, KLHL29, CHST8, NRG1, FZD7, E2F5, TPGS1, SEMA4B, IFT88, DCBLD1, CHST11, LOXL2, TICAM1, RBM47, CRADD, AGTPBP1, RERE, IGSF9, SYT13, NKX6-3, TRIM2, CACNA1I, ASCC3, PRDM16, GPR68, CABCOCO1, MTHFD1L, CNIH3, PRMT2IP, ROBO3, POLR3E, ACSM3, TBCD, PACC1, ALPG, ASB2, ZFP91, FRK, BTBD9, SLC44A3, SCD5, VMP1, ADGRA1, SHISAL2B, THADA, CD1D, GALNT12, TBL1XR1, P4HB, HSPB6, NCOR2, NKAIN2, DPYD, ZCCHC4, DTD1, IQSEC1, ESRRB, TULP4, HIPK2, TSNARE1, IL20RA, WIPI2, SH2B3, SKIC3, VOPP1, PLEKHG3, AJAP1, SMYD3, CACNA2D2, STARD3, SEMA5A, GPR176, CPEB1, MTG1, NFIX, HEATR1, VGLL4, GLUL, LEPROTL1, CDK3, LRRN3, NOL4, WSCD2, LCN10, STAG1, GLCCI1, CNN1, KLHL2, TNIK, MTSS2, DHX30, PPARD, ERC2, UTP23, DRC3, PDE7A, IER2, CYP2U1, SORT1, SORBS2, SLC6A9, EFCAB12, DLG2, KCNH1, ZFYVE28, DRAM1, CCDC178, SLC17A6, CAMK1D, SIX2, IRF2, SESN2, TBC1D1, ACTN1, PCSK5, ABCA2, SLC6A19, SLC38A11, NSUN7, ENTPD7, KIAA1217, SLIT2, EBF3, TIMM22, CRACR2B, BPIFB4, PRKCA, DGKE, RAPGEF6, KCNC4, KIF5C, SERTM1, FHAD1, TMEM145, METAP1, PHGR1, CAMK2N1, KCNQ2, OCA2, CAST, CSRNP3, SHQ1, NFIL3, ERMARD, ANO3, PLXNA4, DSG1, FAM107B, NSD3, TH, PTPRC, TRAPPC9, COL17A1, LYN, ANKRD11, FBXL19, TBC1D19, TESK1, SDK1, DPYSL3, PLAGL2, SMOC1, SYTL3, OR51T1, UNC5D, NTRK3, MAG, GTF2IRD1, LRIG1, COL26A1, POFUT1, MSI2, MRGPRG, TPCN1, HEY1, BNIP3, SRMS, SOX6, CCL1, EMC3, ELAVL4, EPAS1, GRAMD2B, FAT1, GNA12, NEURL1B, UGCG, SEC14L1, EDNRA, SNCG, PPDPFL, NMNAT3, SLC9D1, FCRL4, FOXP2, EPHA8, GJC2, RIOK1, ZMAT4, ELP4, MEF2D, CLYBL, ARHGEF4, ZEB1, PERP, CRYBA2, F13A1, CLNK, MYO10, SH3D19, LPAR1, DLGAP5, NCOA7, PLEKHA1, SAMD10, MEIS2, APBB2, SF3B1, OVGP1, CSGALNACT1, C1orf53, TRAIP, PACSIN1, GSS, SIRPA, WDR7, DRD1, KLC2, SEMA6A, DGKG, CCDC28B, P2RX2, STX1A, BTBD19, STATH, ABTB3, MRO, PCSK1, SPRED3, KCNIP1, BCR, HHATL, RGMA, SUSD6, TTLL10, CCDC33, EFCAB11, MAP3K3, BTG3, KIRREL3, MMS19, CWC25, SCN9A, AVEN, CNGA3, MTUS1, DHRS3, ARMC2, ERLIN1, GFOD2, DIS3L2, WDR37, ZFHX3, APCDD1L, DENND1A, NIN, PRG2, MYORG, KCNN1, CGNL1, CD9, PAX7, MACROD1, ALDH3A1, MTMR11, DPP6, PLEKHA6, PARD3, TRIT1, LARGE2, CAMKMT, CACHD1, IGLON5, ADCY9, CAMSAP2, BAIAP2L2, JADE2, CUX1, GAP43, PTPRE, NGF, NUDT4, TMEM63C, MYO1B, ROR1, UBXN6, FSTL4, C1QL1, EIF3H, RPH3A, STK39, TERT, DPP8, MGLL, PRDM11, GRM7, CNNM3, RUSC1, FOXP4, ZFP36L2, DAPL1, KIAA0040, TRIQK, NLRP14, IER3, RFFL, GUCA2A, PRKCH, ACVR1C, BCL9L, DYNLT5, FOXP1, SLC45A3, GJC1, CDKL2, FOS, PLS1, GIMAP7, SPATS2L, ADARB2, CHMP1A, DRC11, SLC1A4, CAPS, SEZ6, ME1, NRXN3, POU6F2, NEB, TMEM132A, MAP2K5, SLC45A2, ZNRF3, MZF1, STEAP3, PAX3, FNDC3B, ZBTB17, NACC2, CDC42BPB, DDR1, SNED1, CPD, LTBR, LARS2, COL12A1, DHRS7C, MCM7, RBP3, HNF4A, SPP1, CCM2, MITF, PSMB1, CTDSPL, CHLSN, RGS12, FEV, C1GALT1, RNF213, ERAP1, CABLES1, SPEG, PLXND1, TGFBR3, FBXL13, INS-IGF2, ATP6V0A1, TNXB, AKAP12, BTBD10, FSTL5, VEGFC, IL7R, CRIP1, MMP26, USP12, NDUFC2, CHRNB4, ARID5B, LPAR6, ARHGEF10L, SLC4A4, TTR, TXNRD3, ENGASE, PDIA6, CHRNA5, LEF1, TRPM3, PSMA7, BCAT1, F2RL2, MUC15, RIPK1, WBP11, ADCYAP1, TAB2, BTBD17, UGT8, CFAP221, KCNG3, ANKRD6, NCOA2, SLC13A4, CASZ1, LRFN2, TBC1D16, NCCRP1, PAK1, FYB2, ABAT, PBX3, MGAT4A, GRAMD2A, ACVR1B, DUSP16, FAM110B, RXFP1, MAD1L1, CXXC5, TSC2, NR2F6, GRIK2, TSHB, PRKCE, ZCCHC14, SEC14L4, TEAD1, SLC17A2, EDARADD, CADM3, SACM1L, SLC2A13, FRAT1, MAML3, SYT6, DENND5B, ENTPD3, ARL16, CTBP2, BTBD1, RESF1, B4GALT3, CAPN2, CADM1, AGAP1, ANAPC16, SMIM14, SULF2, ZNF362, DDX5, REXO2, HABP2, NEDD9, SMARCA2, ARID1B, EIF4E3, MAN2A1, HAP1, ABCB1, STC2, PABPC4L, BPHL, PKD2, ZER1, ZBTB40, PTPRK, ATP6V1G3, PRICKLE2, RAB11FIP1, SBNO2, PPP1R9A, EFNA5, SNTG1, ALKBH2, SST, NAV3, FAT4, PDZRN3, TMEM132D, LLGL2, ADGRF4, CREB5, CCNG2, KRTAP4-5, DEAF1, LYRM9, ASB13, RORA, RPH3AL, CLU, ZC3H7A, PFKFB2, RRAGD, URI1, HERC6, YIPF5, CCRL2, GJA3, MEIS1, UGT2A1, TMEM108, ST3GAL5, KCNMA1, NT5E, UCHL5, TRAPPC12, TNFAIP8, ST3GAL2, TANC2, ERMN, WLS, LDB2, NALCN, BNIP3L, ABR, LRRC8C, KCTD10, SERPIND1, CEP170B, JAZF1, PCCA, FMN1, RDH10, CREBBP, DLC1, PLCH2, ANKRD13B, USH1C, ASAP1, CNTN4, PCSK2, RFX1, SLC25A13, AARSD1, HAO1, PSD3, UROS, PIM3, TM4SF4, DSTN, MT1B, ZBED3, MPRIP, MBP, TTC39C, SPOPL, SPIRE2, RAD51B, SFT2D2, LIMS1, BCAT2, PTK2B, PEX14, SAYSD1, OLIG3, CDC123, RYR2, STX7, LPP, PRICKLE1, PDE8B, F2, ARHGEF7, PHIP, SLCO3A1, ZMAT5, AQP10, TENM2, ARHGEF3, PANK2, ZMIZ1, BST1, RASSF8, TSPAN18, LNX2, SEC61A1, PIP5K1C, CAB39, MCC, SOD3, HCAR1, DPEP1, WNT3, DROSHA, PAX8, LSM7, HGD, PRELID3B, RGS16, PBX1, FBXL16, NEUROG1, ZKSCAN7, IGSF9B, P2RX5, SLC5A1, SLC38A10, SARM1, LRRC24, MFHAS1, GLT1D1, CPQ, MACROH2A2, CREM, TES, MYT1, BPNT2, GLIS3, CCDC167, EFNA1, ZNF860, PROZ, CLDN10, HIVEP2, DST, NR3C1, TNFRSF19, SAMD11, BANF2, WIPI1, CLDN22, KHDRBS3, SHB, KDM5B, LYSMD2, TMEM62, RECQL5, RHEB, MVB12B, MIOX, CNTNAP3, FAM181A, AUTS2, FBXL7, FAM171A1, TOLLIP, ITGB1, YPEL2, SOX9, PDE4DIP, TANGO6, NRXN2, IMMT, HADH, TCF7, IGF1R, NPHP4, EIPR1, CXCR6, WWC2, CRIM1, MRPL58, MCMBP, AKAP8L, DLG5, TP53AIP1, PRKN, RPRM, CASR, CDKL4, INPP5A, NUMA1, ZNF397, ZNF608, TRIM27, NPTX2, PAH, FAM53B, FOXJ1, C1QTNF8, IRX2, PKHD1, SSR3, BTD, P2RY1, SLC1A2, SMAD3, CALD1, SEMA4C, ITPR3, BMPER, ERF, CAMTA1, KIF12, SLC6A6, PRMT2, DCN, SOCS7, ZFPM2, POU2AF2, CLSTN2, BHLHE41, OR2K2, CACNA1B, EVC2, CEP104, ATP5F1E, PIP4K2A, WDFY1, GSN, ZNF445, COQ10A, UGT2A3, ZC3H3, NFE2, SLC8A2, ARHGEF28, SIPA1L1, KRTAP4-1, NEK8, UBE2QL1, CLN8, RAB27B, C7orf33, KRT7, PRKG2, GGT1, TEX29, CADPS2, ACSF3, NAV2, RTN1, BCL11A, ACKR1, EPHA4, B4GALT5, TCERG1L, CDK17, SHBG, LIPH, FBXL4, AGBL4, NAT1, SND1, LMCD1, PITPNM2, NTM, ADAMTS5, SETBP1, ATOH8, NCALD, MSANTD1, ELOVL5, ROBO1, DUSP26, ABRACL, ASIC4, HDAC9, RNASE11, PLXNC1, RRP15, SYNPO, PITPNC1, MSH3, RIMS2, IKZF2, C9orf50, TRPM5, COPZ1, APOBEC2, PTGR3, DSC1, CACNA1H, SLC34A3, GAD2, NSMCE2, C2CD4B, SLC8A1, MEGF6, F3, UGT2B4, MYL5, WASHC4, BAMBI, MSR1, RAI1, IL17RE, PLEKHG5, GET4, VPS53, SYT7, SOCS2, PI4KB, GLS, DTL, FLYWCH2, PAPPA, ATG2A, ARHGEF25, SERGEF, ELL2, ITGB5, SOBP, KCNS1, LGI2, IRS2, TMEM120A, LRRFIP1, GATA6, DZIP1, DNMT3A, CEMIP2, TSKU, SPON1, CARS2, KRT4, TMED10, LRRC42, PFDN1, UNC5B, LFNG, ITGA2, STOX2, ATXN1, PPT2, SDCCAG8, TRIO, ATG14, ELMO1, CLIC3, BRINP2, CYB5D1, EZR, ITPR1, LENG8, SMG6, C14orf132, UTRN, TTC28, NIPAL3, BAG3, FAM174B, ZEB2, HEG1, HK2, TRIM26, ERRFI1, AFTPH, GRM8, MYT1L, PDX1, RNF19A, TMEM181, ANTXR1, TRIM67, KRTAP2-1, CRMP1, ZC3H12A, PRKAR1B, AASDHPPT, SNX29, MAN1C1, CDH19, ALK, F10, SPTBN4, MGAT5, ASS1, TACR2, GALNT2, ZNF3, CDK2AP1, CLDN18, RTP3, PIGS, KDM4B, MADD, SLC7A4, VAV2, PICALM, CSMD1, WNT7B, PLPPR1, MNX1, RNASE4, LMO7, NOTCH1, ANGPTL2, ANKRD40CL, HDAC4, HOOK3, NDST1, TOX, ABLIM1, CRYL1, POU2AF3, PPFIA4, DMTF1, JAK1, KIF13A, KLHDC8A, FOXK2, KIF19, ELF1, ENTPD4, ATP11A, RAB20, NDFIP2, AMPH, FRRS1L, ACACA, COL1A2, RAB3C, GTF3C1, DHCR24, ZDHHC14, CNTNAP2, OPCML, BMAL1, KIRREL1, KCNIP4, ERN1, WWOX, PDLIM1, HS3ST3A1, ADORA3, CMIP, SRRM4, ANXA4, CCDC73, ARRB1, PCLO, SQSTM1, SHANK2, FBXL18, RBFOX3, PAM, CRTAC1, AGAP3, KLHL1, CA5A, SGPP2, AOPEP, HOPX, WWP2, GULP1, DNM3

Column: 42003_2020_1479_MOESM3_ESM.xlsx-Supplementary_Data_1-Unnamed_14
Caption: We analysed the methylomes of **1**  Supplementary Data 1
Genes (5): PTEN, DEPDC5, MTOR, TSC1, TSC2

Column: 42003_2020_1479_MOESM4_ESM.xlsx-Supplementary_Data_2-Unnamed_14
Caption: We analysed the methylomes of 1**2**  Supplementary Data 2
Genes (1592): SMC4, DUSP26, EIPR1, ABTB2, ZNF606, ARNT2, SMYD3, RCAN2, TBC1D24, NOP58, ATP8A1, ARHGEF10L, URAD, CDK5RAP3, EVC, VAV2, DGAT1, TMEM244, AQP11, SHROOM3, RSRC2, PLEKHA5, BMPER, HAAO, CD55, CDYL, KDM4B, KSR1, RETSAT, RABL6, KIF5C, ARHGEF3, ACSM3, NCOR2, MRAP2, MORF4L1, XRCC2, TREM2, FXYD6, CARS2, YAP1, PLD6, GLI3, DCUN1D2, CD93, SMIM19, MACROD1, SLC26A8, DNAH17, CLMN, GFOD1, ITPK1, HEG1, RBM33, WDR48, GTPBP4, TPH2, ATP11A, ZBTB20, ATP4B, PDLIM2, TMCO4, ZEB1, CCRL2, VAV3, CRYBB3, FAM89B, SOX14, TENT4A, PRR5L, FAM171A1, MIB1, SNX1, CYB5D1, POLR1A, SEC14L3, RNASE4, CYP3A43, GNA12, KCNC4, RNF130, SLC38A10, TBC1D14, STAT4, BTBD10, GCG, UTRN, APOBEC2, PLXNA4, BBX, PPP6R3, CACNA2D1, ARL10, AGBL4, SLC25A10, PTPRE, SUMO1, TSC2, CLCNKB, TBX19, EEIG2, WEE1, CAPN13, SP5, MOG, FLOT1, S1PR1, PPDPFL, PITRM1, PRKCA, ASTN1, TAMM41, SAPCD1, ZFP36, PPP3CA, GALNT2, ADAM17, TRPM1, PHOX2B, NPTX2, NIF3L1, USP28, CPVL, RAB18, SPTBN4, COLEC11, STEAP3, PDE5A, PROX1, CABP7, POMGNT2, PHF21A, MFHAS1, MEF2D, PODXL, TREH, H2AC11, CDK15, CAMK4, ALPG, XYLT1, NT5DC1, TAB2, DHX8, NUDT3, LHFPL6, ZBTB40, CBFA2T3, ABHD15, PPP1R17, CTNNA3, CRH, PARM1, PPM1E, TMED7-TICAM2, ZFAND2A, FAM135B, ARL15, STK24, LSAMP, ZNF362, BCR, ZFYVE9, CBX1, ROR1, ZBTB2, ST3GAL1, SOCS6, P4HB, RORA, FHL5, FMN2, ZNRF1, ASB3, ANGPTL5, CHD6, SLC45A3, AQR, TBCD, RIMBP2, DGLUCY, HS3ST6, MAP1B, GCNT2, SLC37A1, SYT7, NCK1, KERA, MFAP5, NMNAT2, FCHSD2, KIAA1671, TDRD10, C5orf63, RILP, MACF1, TRIM55, LMO2, HMCN1, DSG2, HMGCLL1, CACNA2D2, VKORC1L1, ANO5, KNDC1, TCERG1L, ENGASE, PPP2R2C, MMS19, ITGB1, DSCAML1, TEX29, WDFY2, PDE3B, MTSS1, NSMCE1, HYDIN, CDC27, SFRP1, TSHB, GRAMD1B, GNG2, TSKU, ARHGEF10, ST6GALNAC5, SACK1B, SIM1, AFF1, RAP1B, SSH3, MAD1L1, CPQ, ACVR1B, DPP6, ANGPT1, TUBA1C, ZNF598, UNC5C, FAM110D, PKNOX2, NFIX, SORCS2, PTH2R, XXYLT1, USF3, PRP4K, PTK7, PRR15L, IL38, PRKAR1B, LYSET, REXO2, PNISR, FOXP2, SLC39A10, ZRANB1, MAP4, SLC20A2, SAMD13, SCGN, DENND1A, PLEKHM2, TMEM38B, ERI3, MAN1C1, ALK, ZNF608, BDH1, DAP, FGF18, TNS3, C8B, FAM219B, DLG5, STK39, LRRC74A, TNIK, IER2, SSTR5, ZNF541, FMNL2, TSPAN17, ANKS1A, CLDN18, NACAD, UGP2, MMADHC, GOPC, PTCH1, CACNA1D, MICAL2, MEAK7, SOX9, KCNK2, GAS7, CTNNAL1, DPEP1, PTPRA, MAP4K4, GAL3ST1, FAM149A, NRG3, SYNJ2BP, MAN2A1, SEPTIN5, WAC, TP53I11, SGO1, NOTCH1, CYRIA, PCDH17, ABL2, ZFYVE21, CDC7, BCL10, PPP2R2D, NR4A1, POU6F2, FIGN, CHLSN, SLAIN1, FBXL13, ATP10B, DISC1, ALOX5, DLEU7, ULK4, SIX3, PDE4DIP, IRX1, ADARB1, NPHP4, NR3C2, MRO, NEGR1, TBC1D16, LAPTM4B, IMMP2L, ADAM8, HIP1, ANXA2, AGAP3, TRAM1, SKIC3, TRPS1, WWOX, NTRK1, PPP2R3A, FAM171A2, TMEM145, CUEDC1, GALC, KCNV2, VPS13D, NAV1, CASZ1, SLAIN2, ETV1, ALCAM, EHMT1, ARID5B, FRMD4B, GLRA1, SOS1, LRIG1, QTGAL, RNF157, GATA6, PALM2AKAP2, TENM4, NLK, LIMS1, MECOM, RAB11FIP3, GNPDA1, PSMA7, MYO10, STIMATE, EPHA8, RABGAP1L, ETAA1, WDR37, MYO3A, ADGRA2, GREB1, TMEM132D, FPGS, RASAL2, SCARB1, FIG4, RPS12, EFS, NYAP2, TLE3, TDRP, GRK5, BHLHE23, CCR9, EPN2, SLC17A1, ENTPD3, TMEM135, KCNK5, BCO2, LGALS3BP, TGFB2, TTLL8, ARRB1, TSPAN5, IQSEC1, SORL1, ALDH1A1, SPTBN1, FAP, MAP3K3, GSN, CSMD3, SLC10A7, GGT1, NEUROD2, TAF3, LAMP1, KRT19, GRIK2, TRAPPC9, GRIP2, ENOX1, ANAPC5, PITPNM1, PAPSS1, BAHCC1, PCSK1, AMPD2, PAX7, AACS, PCSK6, FGFR4, NEDD4L, F2RL1, ZNF423, CRIM1, ZAP70, KLF5, ARGLU1, IGFL4, P2RX2, SNED1, ST3GAL6, HCAR1, PIK3CB, SFSWAP, UNC5D, PBX1, PCNT, PDZRN3, ST3GAL2, PEX14, EXTL1, ANKRD22, DKK3, TSPAN4, RPTOR, TFEB, SSR3, DUSP16, MMD, PLEKHH3, FAM168A, SAMD11, OR8U8, CTBP2, C1QA, ASIC4, UNC13D, TTC39C, COG7, CADPS, SERINC5, KIF2A, GPER1, ARMC2, TMTC2, TLE1, ZC3H3, HPCA, RGMA, HIPK3, TTC34, C9orf43, PI4KB, SLC4A7, SPSB1, NLGN1, ARHGEF28, ENAH, NCALD, SPCS3, CADM1, FAM53B, KAT7, ARL4C, LAMB1, HES1, CDH18, HMHB1, HEATR1, SYT13, TMEM106B, CAPN9, ACSS3, KCNG3, EIF3E, CCDC154, ATP10D, TENM2, ARHGAP18, SLC5A10, PLCH2, CEACAM16, ABCA5, BLNK, LIPG, SMPDL3A, SLC6A9, KCNAB1, DNAJC1, ADRA2B, CDK6, JAZF1, SRPK2, FHDC1, SAMD14, SLC6A6, FOXK1, LTBR, RFPL4B, COL22A1, FAABTP, TNRC18, UGT2B7, TRIM9, NKX6-1, UAP1, ZMYND8, SLC17A9, CTDSP2, IFIT1, CCDC167, JUP, ISG20, MSANTD1, STK10, EIF2S1, FBXL19, RAB11FIP1, TMEM174, SYNPO, FBXL7, PPARGC1A, PTPN23, MBNL1, ABR, ASIC2, CCDC33, ADGRV1, CYS1, ARHGAP31, NR1H3, ACRV1, XBP1, AIF1, UNC93B1, FURIN, NRXN3, ENTPD4, PAFAH1B1, OCIAD2, KCNC1, RBFOX1, ARID1B, MUC13, ABCG2, LITAF, PSMB1, ASB13, REEP3, PARVG, NARS2, SNF8, FOXP1, MYO16, SOX6, PES1, TMEM117, ECI1, LPP, BTBD17, ABLIM1, MARCHF4, SLC2A13, SYNGAP1, GPAT3, POU2AF3, CHD1, METAP1D, CMTR2, TMEM131L, STX8, PACSIN1, TRERF1, XPR1, VWA3B, LIMA1, SLC38A8, ANKFY1, ATP6V0C, NCAM1, ZNRF3, ARL4D, PRICKLE2, DGKE, RHBDD2, BEST3, GCNT1, DDO, MSH3, NSMF, KCTD2, KIAA0930, UPK1B, GRB10, NUAK1, CA13, CXCL17, SLC35B4, COL27A1, OLFML3, ELL2, SYNE1, ZPLD1, ITPR3, SIPA1L2, PLK2, INS-IGF2, HIVEP3, UFSP1, PLAGL1, C2CD4B, PCSK2, CACNA1H, SCUBE1, SEC16B, IRX4, SLC38A11, OBSCN, CCNY, TNRC6C, SEC14L4, JARID2, ETV6, NRG2, ERF, KLF6, FEV, ZNF737, TXNDC5, AGAP1, EIF4E3, ACTN1, SPON1, ZNF22, NRP1, CACNA1C, SEC24D, MAP3K7, MPRIP, RNF213, TTC36, NTM, ROBO1, ME3, PRCD, MEIS2, RD3, SIX2, CRABP2, SLC71A1, TEC, SIAH1, PADI4, CCDC148, EXOC4, C1QTNF3, BMAL1, TOM1L2, CREB3L2, NEDD9, CLASRP, KLF7, NAV2, ZMIZ1, RBM12B, SH3YL1, SORCS1, PPP4R2, CD52, C3orf80, NEFH, DUOXA2, PLEKHM3, POU2AF2, TAGLN2, TMPRSS6, INS, LENG8, CYB561D1, OR51T1, DAB2IP, SLC39A14, DUSP6, MTSS2, SCHIP1, NAA40, SPEN, CUL4A, COQ8A, GPC6, SPIN1, DTNB, FHAD1, ASB7, ADARB2, RESF1, TRMT11, MARCHF3, EFHD2, BTNL8, SEMA6A, CTBP1, IARS2, CDKAL1, CDK5R1, FMN1, SPAG16, SCNN1A, MYO1D, RSPO3, IFT70A, NOL10, HOMER2, CHD7, AHCYL1, SBF2, PIK3C2A, NXN, ICA1, NPAS3, PHACTR2, TBCEL, PKDCC, CPNE4, DSG1, FSD2, SFMBT2, CAMSAP2, GUCA2A, SLC2A2, ZDHHC2, TH, TMEM167A, DST, LBR, SLC30A8, DDX56, IL18, ARID3A, COLGALT2, PXYLP1, SART3, FYCO1, OLA1, NFIA, P2RY1, RAB40C, GLI2, ANKS1B, THAP3, GRTP1, VIPR2, MACC1, STUB1, INPP5A, FAM124A, FCMR, EDN1, PGD, DTNBP1, TM4SF4, MAPK8, MOB3C, MAPK1, TFCP2L1, WDFY1, SBK1, PAM, MAP2K6, LAMA4, KCNH1, AMPH, NCKAP1L, OLIG3, LTBP1, METTL24, SLC6A18, LARGE2, KCNMA1, YJU2B, DNTT, TMED8, PPP2R5C, TMEM120A, ADGRF1, NRG1, PTPRK, PPP2R1B, NCOA7, ARHGEF1, SLIT1, PDE6C, KCNIP4, TNK2, EEIG1, WLS, CDC123, MGAT1, TTC8, YTHDC2, DDHD1, PPT2, TSHZ1, CLDN22, CAMKMT, ZNF697, CLN8, BMI1, GLP1R, AKT1, ZMYM6, CAMTA1, SPRED2, AKT3, SAYSD1, LMO1, SLC6A4, CRADD, EIF3H, MCU, ITPR1, TIMP2, NWD1, HEPACAM2, PARN, MAPKAP1, C1orf21, GCNT3, NDRG1, PPHLN1, ELK4, NHERF2, EBPL, DNASE1L2, DSCAM, ODAD4, COL8A1, ZNF516, CDH2, RIPK1, PAK1, TRPM3, AATF, E2F5, ARHGAP10, SOX5, ESRP2, IGSF9B, TMC1, PTPN9, USP7, RERE, HS3ST3B1, MAP2K4, HPSE2, SPATS2L, NSMCE2, FBXO32, CDC14A, FAM20C, SEL1L, IL6R, C1QTNF8, IGDCC4, ILRUN, BCL9L, FAM107B, SLC30A5, LIME1, RBP5, POU2F1, GULP1, PRRC2B, SETBP1, F2, RHOD, AZI2, MAPKAPK2, XPNPEP1, KCTD1, ARIH2, TAS1R3, RAI1, FBRSL1, RND3, GAB1, LYST, CAMK2D, IRF2BPL, BMPR1A, INSYN1, DDX5, CGN, TRIML1, MIDN, CALB2, ATP6V0E1, ANGEL1, ZFPM1, CDH13, LCP1, KLF13, DAGLB, C1GALT1, PLOD2, GK5, STMND1, TRAK2, LGI1, SSPN, PDE2A, AVPR1B, PWWP2B, PPP3R1, WFS1, SAR1B, RTP5, HDAC9, ASAP1, PXDN, NFIC, GPM6A, LIFR, PPP2R2B, DUSP19, TNFRSF11A, KL, RHOBTB3, DENND3, RDH10, ABLIM2, UBAC1, SPRTN, PRKCG, PKP4, CRISPLD2, GNB5, PDIA5, NAALAD2, RBFOX3, SLC9D1, NGF, DZIP1, CTXN3, HNF4A, PTGR3, STAB2, SCARF1, RYR2, SEC22C, HIKESHI, SLC24A4, TEAD1, SYT3, TRIB1, WSCD2, ACE, DDR1, TSHR, PSD2, PGCKA1, ST6GALNAC3, TOMM20, FAXDC2, RIMKLB, KIAA2012, GRSF1, LRCH1, VAPA, RFWD3, VAX2, SRSF1, FBXW11, ELF1, BOC, SLC12A9, GASK1B, PLAC8, WWC2, SLC12A7, TBC1D4, SHBG, PEBP1, NFKB1, RARB, SLN, APOH, ACOT7, SMOC1, KLHDC7A, PAF1, ZFHX3, ADORA2A, CYP2W1, EPC2, ARF4, IFTAP, VEGFC, RNF19A, ASCL2, ZNF664, FFAR4, NAPG, COPZ1, MYORG, SORT1, TSHZ3, EFCAB11, ADGRG1, ADGRA1, CEP135, PHACTR1, FBXO2, ECE1, MTOR, TMEM64, NFATC1, MEF2A, CNPY3, ZNF143, LRRFIP1, MNT, FOXK2, VAT1L, MB21D2, AGGF1, GIPC1, BSN, KANSL1, CMSS1, PRDM16, NTN1, SIL1, SH3RF1, TANGO6, KLHL29, RNF183, GDAP2, LMAN1L, ANXA11, USH2A, BAIAP2, APBB2, METTL9, SLC35F1, WNK2, CNGA3, SQOR, CDH6, SLC5A11, CLDN3, FXYD7, FAT1, SORBS2, CDC42BPB, NME7, TCF25, SDK1, GTF3C1, ISM1, RNLS, ZNF281, MSH2, MBOAT2, RAB3C, TCF7, STK32C, SH3TC2, BHLHE41, EGR3, DOCK7, TSC22D2, SCTR, TMEM272, GNAI3, DOCK10, EZR, IL36R, NKX2-2, GLS, GOLIM4, DGKG, LBH, MKI67, CMIP, TERF2IP, JAKMIP2, PRKCQ, PITPNC1, GPBP1L1, PTPRU, IL22, SOX15, SIRT3, MCC, PPM1B, PKM, PRPF39, SUCLA2, KANSL3, USP53, PDE4D, HIP1R, TSPAN11, ABCG1, UXS1, MED13L, SDF2L1, DNAI2, GDF1, SERTAD4, GAD2, GCNT4, URB2, SH3TC1, PELI2, CMKLR1, DNAJC13, UBA5, DPP4, LRP1B, C12orf75, C11orf21, ZMYM5, AFF3, FOXN2, KCTD12, TRAF3IP2, TBC1D8, MAGI1, SORBS1, PSAT1, CAPZB, CFLAR, ACACA, CSGALNACT1, ENO1, MBP, FYN, PANK2, PPP2R5E, GABRB1, DERL1, UBAC2, HDLBP, PDE9A, TMEM196, SBNO2, CSPP1, PLEKHH1, FOXJ3, UBR4, ASTN2, IGLON5, CD81, GET4, HADH, HTR1F, ASXL1, DTL, SPTB, BEST4, EEFSEC, PDZRN4, SLC45A4, CFDP1, PLCL2, DRC4, TRIL, PKD1L1, CACNB2, DACT1, PF4, AUH, TUFT1, TRIO, BANF2, KLRC4-KLRK1, ABAT, PDE1A, SACK1E, GABBR1, RGS16, CD2BP2, RBPMS, KCTD18, FRAT2, FUT4, TRIM29, OR2K2, EYA1, KAT6B, ATP5F1E, DAGLA, GPT, IGSF11, BAIAP2L2, SMAD7, OSGIN1, CREBBP, IER3, WIPF3, SPIRE2, BCCIP, PNKD, ATF7IP, FLCN, TTC24, GNAI1, CHN1, CARD9, VGLL4, TRAM2, FAM169A, MITF, BTD, WNT5A, TAP1, GNAS, SSC5D, LAPTM4A, ARRDC4, ANXA5, ERICH1, ANKRD34C, HERC1, RFLNA, GXYLT1, DAPK2, OSBPL6, PDX1, PRMT2IP, MCF2L2, CLINT1, HMG20A, EBF2, PPP2R5A, EIF4G3, JAK1, SLC19A3, KATNB1, WDR35, IQCN, KCNH7, GJA3, SLC2A9, SBNO1, ADAMTS17, CDH9, AQP10, ELOVL5, GNG12, SHANK2, CCDC8, SYNCRIP, SVBP, MRPL23, MAST4, KCNQ2, DLX2, AKR1C3, PBX3, VMP1, NSD2, PCGF5, ADORA2B, SGCD, ITPRIP, FRY, DLGAP5, ZBTB1, PRKAG2, EP400, QTRT1, CPT2, ELAVL4, BCL2L14, CFAP77, ERRFI1, KCNJ3, DLC1, KPNA4, ALKAL2, TSNARE1, MTUS2, SEC14L1, RUNX1T1, LRFN2, DAPL1, COL4A1, TTC19, MAN1A1, ADAMTS18, GJC2, LYPD1, STC2, GATB, KCNQ1, DYSF, TNS1, SETD2, CORO7, DMTF1, TMCC3, ZNF703, VWA5B1, PYCR2, AJAP1, ZNF34, RBM20, LRRN4CL, SEMA5B, MATR3, CAPS, NEURL1B, FAM181A, SELENOW, KIRREL3, KCNIP1, FXYD2, BPHL, ERC1, DIP2C, USP12, FOXN3, MAIP1, LGALS2, PTPRN2, ARF5, SLC7A5, CREB5, ZMAT4, TES, SLC8A1, CNNM2, RBM47, CMTM8, PTGER3, NTNG1, GSE1, RAB11FIP4, TMEM94, CD9, IRX2, DRAM1, TM9SF3, APOL6, ANKRD11, FHIP2A, SMTNL2, PDGFD, WDR27, KIF19, GRIN3A, KLHL1, EEF1A2, UBE2G1, ELOVL4, SCP2, TMEM108, TRIB2, JADE2, SLC7A2, LAMC2, MYT1L, CD44, C17orf58, PAX6, AKAP13, EPB41L3, SERPINA1, TSPAN18, MED27, KMT5B, SINHCAF, SERTM1, MT1B, TLNRD1, TUBB2A, ZMAT5, CFAP299, TMEM51, FAT3, ADCY9, TXNRD3, COL26A1, BTC, HOOK3, KCNK9, NCOA2, MGRN1, CDK10, UBE2B, UBE2E3, RBM24, IGSF21, LRIG3, KIF6, ALDH8A1, SOX30, MNX1, SPATA13, EIF4G1, WIPI2, TBL1XR1, CHD5, NTNG2, RIOK1, CD96, TAF4, RDX, ZNF621, FEM1B, LRP4, CADPS2, GPD2, PAX4, ERCC6, ABTB3, ENOSF1, FFAR2, ZFP36L2, BTBD9, ATP2A2, POLN, SPMIP5, REG4, DNM3, SYNJ2, TCF20, ALLC, PKNOX1, TCF12, FOXP4, FAM110B, ATP23, GSAP, NCOA1, PRPH2, ARHGEF26, SLCO3A1, HDAC4, TMEM44, SPRY4, PLEKHA6, INSM1, CASR, GCK, LINGO1, PRRT1, AHR, PHRF1, SLC17A2, RASGRP1, EEF1D, ETS1, OPCML, ST18, SLC44A4, FAXC, SNTG1, LDLRAP1, STARD13, F10, LCLAT1, AKAP12, CAST, PLXND1, TMEM242, FNDC3B, KCNA4, SMAD3, PRELID3B, CHST8, NECTIN1, TOX, EPS15, ARHGEF12, VIM, PLB1, TMEM184A, SMAD9, CYYR1, TCF7L2, AUTS2, PROZ, RBP2, ADRA2A, OTULIN, PRPH, OGFOD3, CHIT1, NAB2, FAM20B, UFSP2, SEPTIN9, CASP12, CLU, BMP5, PRRC2A, PTK2B, PDGFB, PLEKHA1, NREP, ABCC8, CLASP1, PEBP4, SPATA16, C14orf132, MTMR12, RAD51B, FOXO1, KDM5B, OXGR1, TAFA2, ELOVL6, DLG2, SRGAP3, CARNMT1, TBC1D19, PDE1C, YPEL2, ROBO2, TICAM1, TNFRSF21, IFT122, GRAMD2A, ESR1, STXBP6, FAM89A, SRRM1, SF1, PDE8A, BTBD3, MYCBP2, CXXC5, CPA5, FZD8, ATF3, RASSF6, SHTN1, WDR25, RAB36, TP53RK, CHMP1A, CHD2, IGF1R, HEBP1, SLC45A2, ADAMTS2, PLXDC2, PARD3, ZZEF1, CD109, NR3C1
